Gene lists read by software from the paper's tables and supplementary files (Rummagene). Names were converted to human gene symbols, whatever the organism studied; row order is not kept.

Genes (9): COL6A2 TPM1 GJA1 ACTC1 TPM2 COL6A1 MYLK SMAD3 TWIST1
Column: 09_30-4_[107762]_Supp-13.pdf-1-Hub_genes

Paper: PMC12585112
